Paper: PMC6688727
Source: Rummagene, which extracts columns of genes from supplementary tables. Genes are given as human symbols even where the study used another organism, and not in the table's order.

Column: fnins-13-00796.nxml--Gene
Caption: of the cases are inherited (fALS) and several mutated genes have already been described (**Table 1**)  List of genes related to ALS and SBMAALS2ANGANXA11ATXN2C21orf2C9orf72CCNFCHCHD10CHMP2BDCTN1EWSR1FIG4FUSHNRNPA1HNRNPA2/B1MATR3NFHNEK1OPTNPFN1SETXSOD1SPG11SQSTM1TAF15TDP-43TBK1TIA1TUBA4AUBQLN2VAPBVCPAR
Genes (32): ALS2 ANG ANXA11 AR ATXN2 C9orf72 CCNF CFAP410 CHCHD10 CHMP2B EWSR1 FIG4 FUS HNRNPA1 KIF5A MATR3 NEFH NEK1 OPTN PFN1 SETX SOD1 SPG11 SQSTM1 TAF15 TARDBP TBK1 TIA1 TUBA4A UBQLN2 VAPB VCP

Column: fnins-13-00796.nxml--Protein
Genes (32): ALS2 ANG ANXA11 AR ATXN2 C9orf72 CCNF CFAP410 CHCHD10 CHMP2B DCTN1 EWSR1 FIG4 FUS HNRNPA1 MATR3 NEFH NEK1 OPTN PFN1 SETX SOD1 SPG11 SQSTM1 TAF15 TARDBP TBK1 TIA1 TUBA4A UBQLN2 VAPB VCP
